Paper: PMC3922669
Source: Rummagene, which extracts columns of genes from supplementary tables. Genes are given as human symbols even where the study used another organism, and not in the table's order.

Column: jcmm0015-0809.pdf-2-mRNA
Genes (9): SOD2, CCL5, CCL20, IL6, CCL2, CXCL1, IL1B, CCL11, GAPDH

Column: jcmm0015-0809.pdf-4-Gene_symbol
Genes (29): GPANK1, OAS1, MX1, BDKRB1, TNFAIP8, IRAK2, SOD2, CD83, IL6, QNG1, TNFSF13B, EEF1D, TNFAIP3, GCH1, CLCF1, RSAD2, NFKBIA, MX2, IFIH1, POLR2A, CXCL1, CD40, CCL2, SERPINB2, OPN3, SUOX, PTX3, IFI44L, TNFAIP2
